Paper: PMC11166883
Source: Rummagene, which extracts columns of genes from supplementary tables. Genes are given as human symbols even where the study used another organism, and not in the table's order.

Column: main.nxml-Table_1-Risk_gene
Genes (7): APC, CDKN2A, MRE11, NF1, PIK3CA, PTEN, TP53

Column: main.nxml-Table_3-Gene; mmc3.pdf-11-Table_3
Genes (9): ATM, BRCA2, BRIP1, CHEK2, MSH6, NF1, PMS2, RINT1, TP53

Column: mmc2.xlsx-Table_S3-Unnamed_2; mmc2.xlsx-Table_S5-Unnamed_5; mmc2.xlsx-Table_S5-Unnamed_6; mmc2.xlsx-Table_S6-Unnamed_11; mmc2.xlsx-Table_S6-Unnamed_12
Genes (28): ABRAXAS1, APC, ATM, BARD1, BRCA1, BRCA2, BRIP1, CDH1, CDKN2A, CHEK2, EPCAM, FANCC, MLH1, MRE11, MSH2, MSH6, NBN, NF1, PALB2, PIK3CA, PMS2, PTEN, RAD50, RAD51C, RAD51D, RINT1, TP53, XRCC2

Column: mmc2.xlsx-Table_S8-Unnamed_2
Genes (15): ABRAXAS1, ATM, BRIP1, CDH4, CDH5, CHEK2, FANCC, MLH1, MRE11, MSH6, NF1, PMS2, RINT1, TP53, XRCC2
